Paper: PMC4991946
Gene lists read by software from the paper's tables and supplementary files (Rummagene). Names were converted to human gene symbols, whatever the organism studied; row order is not kept.

Column: v1.xml-Table_3-Atom
Genes (8): C12orf57, C2, C3, C4A, C5, C6, C7, C9
